Paper: PMC7063220
Gene lists read by software from the paper's tables and supplementary files (Rummagene). Names were converted to human gene symbols, whatever the organism studied; row order is not kept.

Column: ECAM2020-5053914.nxml--Targets
Caption: compounds and targets involvied in hemorheological abnormality module are shown in Tables 4 and **5**  Top 10 candidate targets (hemorheological abnormality module and coagulopathy module) according to 2 centrality indexesPTGS2PTGS1ARESR1CHRM5ESR2MMP2PIK3CGCYP3A4HMGCRIL6F2F10NOS3PRKACAPTPN2NQO1HMOX1
Genes (17): NOS3, CYP3A4, F2, F10, IL6, CHRM5, PTGS1, ESR1, HMGCR, PIK3CG, PRKACA, MAPK14, PTPN2, ADRA2C, ESR2, AR, PTGS2

Column: ECAM2020-5053914.nxml--Targets_1
Genes (18): IL6, PRKACA, NQO1, PIK3CG, HMGCR, ESR1, PTGS2, F2, PTGS1, CHRM5, HMOX1, MMP2, ESR2, CYP3A4, PTPN2, F10, AR, NOS3

Column: 5053914.f1.docx-2-Hemorheological_abnormality
Caption: Table S1: the OB, DL, and Caco-2 of the active compounds in QXH. Table S2: the active compounds involved in hemorheological abnormality module and coagulopathy module. Table S3: the candidate targets involved in hemorheological abnormality module and coagulopathy module. Table S4: the overlapped targets in hemorheological abnormality module and coagulopathy module. Figure S1: PCA score plots of hemorheology and coagulation function indexes among all groups. Figure S2: the permutation tests (n = 200) (A) and CV-AVNOA tests (B) for the PLS-DA model among all groups. Figure S3: PLS-DA score plots of hemorheology and coagulation function indexes between control and model groups. Figure S4: the permutation tests (n = 200) (A) and CV-AVNOA tests (B) for the PLS-DA model between control and model groups. Figure S5: base peak intensity chromatograms of 25 standards in positive ion mode or negative ion mode. Figure S6: base peak intensity chromatograms of QXH methanol extracts (A) in positive ion mode and (C) in negative ion mode; base peak intensity chromatograms of QXH water extracts (B) in positive ion mode and (D) in negative ion mode by UPLC-Q/TOF-MS. Figure S7: the HH-CH-TH network of QXH (hemorheological abnormality module; red node: herbs, green node: compounds, and blue node: targets) (the original picture for Figure 3). Figure S8: the HC-CC-TC network of QXH (coagulopathy module, red node: herbs, green node: compounds, and blue node: targets) (the original picture for Figure 5)  Click here for additional data file
Genes (51): AR, APOB, ESR1, IL4, ADORA1, PPARG, CHRM5, PLAT, ESR2, PGR, APP, PRKCE, OLR1, AVPR2, MTTP, SERPIND1, HMGCR, CSF1R, NR1H3, NR1H4, NR3C2, CYP3A4, ALOX15, PIK3CG, SELP, RORA, AGT, EDN1, ABCA1, MAPK14, CD36, LDLR, EPO, SERPINE1, F5, APOE, PRKCH, JAK2, PPARA, NR1H2, PTGS1, APOA1, MMP2, CYP7A1, CXCL10, PECAM1, PLA2G1B, APOC3, ALOX15B, PTGER4, PTGS2

Column: 5053914.f1.docx-2-Coagulopathy
Genes (68): HPGDS, PRKCH, PRKCG, P2RX7, SYK, PRKCD, CD40, APOE, JAK2, PECAM1, ADRA2C, PRKCE, SERPINE1, ALOX12, AGT, HGF, ITGA2B, EIF6, F7, ADRA2B, FGB, PLAU, HMOX1, ADORA2A, CD40LG, F3, NOS3, CD36, PTAFR, PTGS1, EDN1, SELP, F12, NQO1, F10, OLR1, PRKCA, CYCS, PDGFRA, PTPN6, MAPK3, PLA2G4A, KNG1, IL6, F5, TLR4, MPI, SERPIND1, PTGS2, ITGB3, FGA, F9, PIK3CB, F8, TUBB1, PTGER3, PLAT, TBXA2R, F2, PIK3CG, PRKCQ, HPSE, FGG, F2R, PTPN2, PRKACA, PIK3CA, GATA1

Column: 5053914.f1.docx-3-Overlapped_targets
Genes (17): APOE, SERPIND1, PTGS1, AGT, CD36, JAK2, PLAT, PIK3CG, PECAM1, PRKCH, PTGS2, F5, SELP, OLR1, PRKCE, EDN1, SERPINE1
